Paper: PMC12713692
Source: Rummagene, which extracts columns of genes from supplementary tables. Genes are given as human symbols even where the study used another organism, and not in the table's order.

Column: mpa-55-e82-s009.xlsx-HNF1A__vs_Ctrl-Gene_Name
Genes (213): ABLIM3, ACP1, ACSS1, ACYP1, ADAP1, AGR2, AGR3, AKAP13, AKR1B10, ALDH3A1, ANXA10, ANXA11, ANXA3, ANXA4, ANXA6, AP1M2, APOL2, ARFGEF3, ARHGEF16, ATM, ATP8B1, BAG3, BASP1, BCLAF1, BID, BOLA2, C9, CALB2, CALD1, CAPG, CAV1, CAVIN1, CAVIN3, CD99, CDH17, CDR2L, CEACAM6, CEMIP, CHDH, CHKA, CIAO3, CKAP4, CKS1B, CKS2, CLDN2, CLIC4, CLN6, CMC2, CMPK1, COL6A2, COX6B1, COX6C, CPNE7, CRAT, CSRP2, CSTB, CTSE, CYP2S1, CYSTM1, DDX51, DHFR, DHODH, DMBT1, DOCK10, EBNA1BP2, ELMO3, EPB41L1, EPPK1, ETNK1, FBP1, FKBP5, FN1, FTSJ3, FUBP1, GALNT4, GATAD2B, GCNT3, GDA, GDPGP1, GGCT, GMDS, GNAI2, GPKOW, GPX2, GSR, H1-4, HBA1, HBD, HDHD3, HEATR5B, HID1, HMGA2, HNMT, HNRNPDL, HPX, HSPB8, HUWE1, IDH1, IK, IKBIP, IL18, ITGA1, ITGA5, ITPK1, KANK2, KHDRBS1, KIRREL1, KRT8, LAMTOR1, LCN2, LGALS3, LGALS4, LGALS7, LRRC8C, MAL2, MAOB, MAP1S, MAP4, MAP7D1, MAPK13, MAVS, MICU1, MIEN1, MOCS3, MRC2, MTOR, MUC5AC, MUC5B, MXRA7, MYL9, NDUFA7, NSMCE3, NTPCR, NUCKS1, NUP210, OPLAH, P3H3, P3H4, PACS1, PALM2AKAP2, PARD6B, PAXX, PCBD1, PDLIM4, PEX13, PFKFB2, PICK1, PLAUR, PLBD1, PLOD2, PLS1, POF1B, POLE, PPAT, PPFIBP1, PPP1R12A, PPP1R1B, PTGS1, PTK7, QKI, RAB32, RAP1GAP, RBM15, RBM47, RNF214, RPL37A, RPS6KB1, RTKN, SACK1B, SEL1L3, SERPINB1, SERPINE1, SF3A1, SIGIRR, SLC4A1AP, SORD, SORL1, SPATS2, SPR, SRRM1, SRSF4, ST14, STK32C, STRBP, STX12, SUN2, SURF6, TASOR, TEP1, TESC, TFCP2, THUMPD3, TIMM8B, TJP1, TMLHE, TPBG, TRIO, TSPAN1, TSPAN8, TSTD1, TWNK, TXLNG, TXN, UBE2J1, UCHL1, UGT1A10, USP24, VIL1, VILL, VIM, WTAP, XIAP, ZPR1

Column: mpa-55-e82-s009.xlsx-HNF1A__vs_HNF1A-_KRT81--Gene_Name
Genes (65): ACSS1, ACSS2, ACYP1, AGR3, AKR1B10, ANXA10, ARFGEF3, ARSA, ATM, ATP8B1, CALB2, CALML5, CAVIN3, CD46, CDA, CDH17, CEMIP, CHDH, CLDN2, CMC2, CRYL1, CYSTM1, DDX27, DHODH, DLGAP5, DMBT1, DPP7, ENTPD5, ESYT2, FTH1, GALNT4, GDPGP1, GFUS, HEATR5B, HID1, HNMT, IRAK1, LGALS4, LGALS7, MPST, MUC5B, NPM3, NUP210, OSTC, PARD6B, PAXX, PCBD1, POLE, PPAT, PPP1R1B, RAP1GAP, S100A9, SLC4A1AP, STK32C, TESC, TIMM8B, TMLHE, TSPAN8, TWNK, TXLNG, UBE2A, UBE2B, USP24, VIL1, YLPM1

Column: mpa-55-e82-s009.xlsx-KRT81__vs_HNF1A-Gene_Name
Genes (117): AAK1, ACSS1, ACSS2, ACYP1, ADAP1, AGR3, AIFM2, AKR1B10, ALDH1B1, ALDH2, ANXA10, ANXA13, ANXA4, ARFGEF3, ATM, ATP8B1, C3, CALB2, CAV1, CAVIN1, CAVIN3, CDA, CEMIP, CES2, CHDH, CLDN2, CMC2, CRAT, CRYL1, CTSH, CYSTM1, DDX27, DHODH, DLGAP5, DMBT1, EML4, ENTPD5, EPPK1, EPS8L2, ESYT2, FBXO22, FDPS, FTH1, GALNT12, GALNT4, GATM, GDPGP1, GNPAT, GPX2, GRB7, HDDC3, HDHD3, HEATR5B, HGD, HID1, HNMT, IRF2BP1, LAGE3, LGALS4, LGALS7, LPCAT2, MAOB, MEAK7, MICU2, MOCS3, MUC5AC, MUC5B, NAPEPLD, NDUFC2, NRP2, NUP210, OSTC, PACSIN3, PARD6B, PAXX, PCBD1, PCYOX1L, PDLIM7, PDXK, PEX19, PKP4, PLAU, PLEKHG3, POF1B, POLE, PPP1R1B, PRDX4, PTGES2, PTGIS, PXN, RAP1GAP, RASAL1, REG4, SACK1B, SCIN, SIGIRR, SLC4A1AP, SLTM, SMC5, SORL1, ST3GAL1, TBC1D8B, TESC, TGM2, TIMM8B, TMEM41B, TMLHE, TMT1B, TSPAN8, TTC17, TWNK, TXLNG, TXN2, UGT1A6, UNC13D, USP24, VIL1

Column: mpa-55-e82-s009.xlsx-KRT81__vs_Ctrl-Gene_Name
Genes (91): AAMP, ANXA3, AP1M2, APLP2, BAG3, BCLAF1, BOLA2, C9, CAPG, CAPN1, CHD1L, CHKA, CIAO3, CKS1B, COL6A2, COX6B1, CSRP2, CSTB, CUEDC2, DDX51, DNAAF5, ENDOD1, EPB41L1, EPS8L2, EZR, FKBP5, FN1, FTH1, GATAD2B, GDA, GGCT, GPKOW, H1-4, H1-5, HMGA2, HMGCS1, IDH1, IKBIP, IL18, ITGA5, ITPK1, JUP, KANK2, KHDRBS1, KIF13B, KRT18, KRT19, KRT8, LXN, MAP4, MAVS, MFGE8, MIEN1, MISP, MRC2, MTOR, MVK, MXRA7, MYL9, NSMCE3, NUCKS1, PALM2AKAP2, PFKFB2, PICK1, PLAU, PLOD2, PLS1, PTGS1, PTK7, RBM47, RNF213, RPL37A, RPS21, RPS6KB1, S100A10, SCEL, SERPINE1, SPATS2, SRRM1, STOM, SURF6, TGM2, TJP1, TSPAN1, TXN, UBE2B, UBE2J1, UGT1A10, UNC13D, UQCR10, ZPR1

Column: mpa-55-e82-s009.xlsx-HNF1A-_KRT81-_vs_Ctrl-Gene_Name
Genes (32): APLP2, BAG3, BCLAF1, BID, CAPG, CHKA, CSTB, EZR, FKBP5, FN1, FTH1, GDA, GGCT, H1-4, HMGA2, HPX, IKBIP, IL18, ITGA5, KRT8, MAP4, MRC2, MTOR, MXRA7, NUCKS1, PLOD2, PLS1, PTGS1, RBM47, SRRM1, TXN, UBE2J1

Column: mpa-55-e82-s009.xlsx-DiffProteinBetweenTwoGroups-Gene_Name
Genes (310): AAK1, AAMP, ABLIM3, ACP1, ACSS1, ACSS2, ACYP1, ADAP1, AGR2, AGR3, AIFM2, AKAP13, AKR1B10, ALDH1B1, ALDH2, ALDH3A1, ANXA10, ANXA11, ANXA13, ANXA3, ANXA4, ANXA6, AP1M2, APLP2, APOL2, ARFGEF3, ARHGEF16, ARSA, ATM, ATP8B1, BAG3, BASP1, BCLAF1, BID, BOLA2, C3, C9, CALB2, CALD1, CALML5, CAPG, CAPN1, CAV1, CAVIN1, CAVIN3, CD46, CD99, CDA, CDH17, CDR2L, CEACAM6, CEMIP, CES2, CHD1L, CHDH, CHKA, CIAO3, CKAP4, CKS1B, CKS2, CLDN2, CLIC4, CLN6, CMC2, CMPK1, COL6A2, COX6B1, COX6C, CPNE7, CRAT, CRYL1, CSRP2, CSTB, CTSE, CTSH, CUEDC2, CYP2S1, CYSTM1, DDX27, DDX51, DHFR, DHODH, DLGAP5, DMBT1, DNAAF5, DOCK10, DPP7, EBNA1BP2, ELMO3, EML4, ENDOD1, ENTPD5, EPB41L1, EPPK1, EPS8L2, ESYT2, ETNK1, EZR, FBP1, FBXO22, FDPS, FKBP5, FN1, FTH1, FTSJ3, FUBP1, GALNT12, GALNT4, GATAD2B, GATM, GCNT3, GDA, GDPGP1, GFUS, GGCT, GMDS, GNAI2, GNPAT, GPKOW, GPX2, GRB7, GSR, H1-4, H1-5, HBA1, HBD, HDDC3, HDHD3, HEATR5B, HGD, HID1, HMGA2, HMGCS1, HNMT, HNRNPDL, HPX, HSPB8, HUWE1, IDH1, IK, IKBIP, IL18, IRAK1, IRF2BP1, ITGA1, ITGA5, ITPK1, JUP, KANK2, KHDRBS1, KIF13B, KIRREL1, KRT18, KRT19, KRT8, LAGE3, LAMTOR1, LCN2, LGALS3, LGALS4, LGALS7, LPCAT2, LRRC8C, LXN, MAL2, MAOB, MAP1S, MAP4, MAP7D1, MAPK13, MAVS, MEAK7, MFGE8, MICU1, MICU2, MIEN1, MISP, MOCS3, MPST, MRC2, MTOR, MUC5AC, MUC5B, MVK, MXRA7, MYL9, NAPEPLD, NDUFA7, NDUFC2, NPM3, NRP2, NSMCE3, NTPCR, NUCKS1, NUP210, OPLAH, OSTC, P3H3, P3H4, PACS1, PACSIN3, PALM2AKAP2, PARD6B, PAXX, PCBD1, PCYOX1L, PDLIM4, PDLIM7, PDXK, PEX13, PEX19, PFKFB2, PICK1, PKP4, PLAU, PLAUR, PLBD1, PLEKHG3, PLOD2, PLS1, POF1B, POLE, PPAT, PPFIBP1, PPP1R12A, PPP1R1B, PRDX4, PTGES2, PTGIS, PTGS1, PTK7, PXN, QKI, RAB32, RAP1GAP, RASAL1, RBM15, RBM47, REG4, RNF213, RNF214, RPL37A, RPS21, RPS6KB1, RTKN, S100A10, S100A9, SACK1B, SCEL, SCIN, SEL1L3, SERPINB1, SERPINE1, SF3A1, SIGIRR, SLC4A1AP, SLTM, SMC5, SORD, SORL1, SPATS2, SPR, SRRM1, SRSF4, ST14, ST3GAL1, STK32C, STOM, STRBP, STX12, SUN2, SURF6, TASOR, TBC1D8B, TEP1, TESC, TFCP2, TGM2, THUMPD3, TIMM8B, TJP1, TMEM41B, TMLHE, TMT1B, TPBG, TRIO, TSPAN1, TSPAN8, TSTD1, TTC17, TWNK, TXLNG, TXN, TXN2, UBE2A, UBE2B, UBE2J1, UCHL1, UGT1A10, UGT1A6, UNC13D, UQCR10, USP24, VIL1, VILL, VIM, WTAP, XIAP, YLPM1, ZPR1

Column: mpa-55-e82-s010.csv--SYMBOL; mpa-55-e82-s012.csv--SYMBOL
Genes (21): AKR1B10, CYP20A1, CYP27A1, CYP2W1, CYP3A4, CYP4F11, EPHX1, GPX1, GPX2, GPX4, GPX8, GSTK1, GSTM3, GSTT1, HNMT, MGST1, MGST2, MGST3, SULT2B1, UGT1A1, UGT1A10
